Source: Rummagene, which extracts columns of genes from supplementary tables. Genes are given as human symbols even where the study used another organism, and not in the table's order.

Genes (10): ATP8A1, CS, CYC1, IARS2, LCMT1, PCYT2, RPL13A, RPL6, RPS15A, TIMM50
Column: v1.xml-Table_1-Gene

Paper: PMC7830776
